Source: Rummagene, which extracts columns of genes from supplementary tables. Genes are given as human symbols even where the study used another organism, and not in the table's order.

Genes (30): AKR7A2, ALG3, ASL, ATP5F1A, ECHS1, ESD, ETFB, GCSH, GLO1, HAGH, HPRT1, IDH3B, IMPDH2, LDHB, MDH1, MDH2, NDUFA9, NDUFB5, NDUFS3, NUDT2, PAFAH1B3, PDHB, PGLS, SDHA, SDHB, SLC3A2, SUCLG1, TALDO1, TECR, UQCRFS1
Column: mmc6.xlsx-Endothelial-MMP6_CAC

Genes (30): ACADS, ACO2, ACYP2, AHCY, AHCYL1, ALDH6A1, ALG3, ATP6V1H, CMAS, COASY, CS, DTYMK, GCSH, GPX3, IMPDH1, ITPA, ITPKC, MTHFD2, NME1, NT5C, NUDT9, PDE6D, PIGF, PIGP, PIGS, QDPR, RPIA, SDHB, SLC1A5, SLC25A1
Column: mmc6.xlsx-Endothelial-MMP7

Genes (30): ADSS2, AMD1, ATP6V1B2, ATP6V1D, B3GNT2, CSGALNACT2, ELOVL5, ETNK1, FTH1, GLA, GLRX, GLS, HCST, HMOX1, IDI1, IDS, MTHFD2, NEU1, ODC1, PAFAH1B1, PDE4B, PDE4D, PFKFB3, PHYH, PIK3R1, PXDN, SLC1A5, SLC38A1, SOD2, ST3GAL1
Column: mmc6.xlsx-Endothelial-MMP8

Genes (30): ACLY, ADA, CERK, CHST7, DPYD, GALNT2, GFPT1, GPX7, GYG1, H6PD, IMPDH1, IREB2, ITPKB, KMT2C, MAN1B1, ME2, MOGS, NT5C2, PDHA1, PIP5K1A, PIP5K1C, PLA2G12A, PYGB, RDH11, SDHA, SLC1A5, SLC4A2, SPTLC2, ST3GAL1, UROS
Column: mmc6.xlsx-Endothelial-MMP9

Genes (30): AHCYL1, B4GALT3, BPGM, CAT, CHST11, CHST7, CPT1A, DGKE, DGKZ, ETFB, ETNK1, GALNT2, GCH1, GLCE, HK1, HS2ST1, KMT2D, MTHFR, MTR, NADSYN1, PDE4D, PDE6D, PLCG2, PLOD3, SEPHS1, SLC35A3, SPR, SQLE, ST6GALNAC3, TXNRD1
Column: mmc6.xlsx-Endothelial-MMP10

Genes (30): ACAA1, ACSL5, ACYP2, ALDH2, B3GAT3, CDA, CPT1A, CYP27A1, DCTD, DNMT1, DPAGT1, GFUS, GLB1, GNPAT, GPX8, GSS, GUSB, IDH3G, MAN1B1, MDH1, NADSYN1, NT5E, PCBD1, PDE2A, PMVK, PRPS1, SHMT2, SLC16A3, SPTLC1, UXS1
Column: mmc6.xlsx-Endothelial-MMP11

Genes (30): ACAA1, ALG3, ATP6V1A, B3GNT2, B4GALT3, CA2, CHST11, DGKE, DLST, ETNK1, EXT1, GALNT2, GPAT4, HS3ST1, IDH3B, ME3, MSMO1, NADSYN1, PANK2, PIK3CA, PLCG1, PLPP2, PTGES2, RDH11, SLC12A2, SLC25A11, SLC35A1, SLC4A2, TXNRD1, UGDH
Column: mmc6.xlsx-Endothelial-MMP12

Genes (30): ADCY3, AOC3, ASAH1, ATP2B4, ATP5F1B, B3GNT2, CDS2, COX4I2, COX7A1, ENTPD1, FADS3, GAMT, GPX3, GUCY1A1, GUCY1A2, GUCY1B1, INPP4B, ISYNA1, MAT2A, MGLL, MGST3, MTHFD2, PDE1A, PDE3A, PDE5A, PLCE1, SLC25A4, SLC25A5, SLCO3A1, SOD3
Column: mmc6.xlsx-Fibroblasts-MMP1

Genes (30): ABCA1, ADH1B, AKR1B1, ALDH1A1, ALDH1A3, ALDH2, CYBRD1, CYP1B1, DPYSL2, DPYSL3, ECHDC2, GFPT2, GPX3, HAS2, HSD11B1, MAN1A1, MOXD1, NNMT, NT5E, PLA2G2A, PLPP1, PLPP3, PTGDS, PTGES, PTGIS, PTGS2, RDH10, SLC20A1, SOD2, UAP1
Column: mmc6.xlsx-Fibroblasts-MMP2

Genes (30): ALDH18A1, ALDH1B1, B4GALT1, B4GALT2, BCAT1, CHPF, CHPF2, CSGALNACT2, CYP1B1, DPYSL3, ENPP1, FUT8, GALNT1, GALNT10, GALNT2, GPX7, GPX8, IDH2, P4HA1, P4HA2, PAPSS1, PGM3, PLOD1, PLOD2, PXDN, PYCR1, SLC16A3, SLC20A1, SLC6A6, UROS
Column: mmc6.xlsx-Fibroblasts-MMP3

Genes (30): ALAS1, AMD1, ATP1A1, ATP1B3, CERT1, CHSY1, ELOVL5, ETNK1, GFPT2, GLA, GLS, GLUL, HMGCS1, IDI1, MAT2A, MTHFD2, NEU1, ODC1, PDE4B, PFKFB3, PIK3R3, PTGS2, SLC16A1, SLC20A1, SLC2A3, SLC3A2, SLC7A5, SOD2, UAP1, UGDH
Column: mmc6.xlsx-Fibroblasts-MMP4

Genes (30): ABCC4, ACSL4, AKR1C1, ALDH2, ATP1B1, ATP2B1, CHST2, ENPP2, FDFT1, GAA, GATM, GCLC, GCLM, GUSB, HACD3, HACD4, HSD17B2, MANBA, MGAT5, MGLL, ODC1, PDE7B, PGM1, PIK3R1, PTGES, PTGIS, PTGS1, SLC1A5, SLC23A2, TBXAS1
Column: mmc6.xlsx-Fibroblasts-MMP5

Genes (30): ALDH7A1, ATIC, DNMT1, DTYMK, ELOVL1, ENTPD1, FH, GFUS, GGH, GMPPB, GMPS, GPX7, HPRT1, IDH2, IMPDH1, NME1, PAFAH1B3, PAICS, PANK2, PAPSS2, PDHA1, PEMT, PFKP, PIGX, RDH11, RRM1, SHMT2, TDO2, TYMS, UXS1
Column: mmc6.xlsx-Fibroblasts-MMP6_DNA_Synthesis

Genes (30): ATP5F1E, ATP5MC1, ATP5MC2, ATP5ME, ATP5MF, ATP5MG, ATP5PF, COX4I1, COX4I2, COX5B, COX6B1, COX6C, COX7A1, COX7A2, COX7B, NDUFA1, NDUFA12, NDUFA13, NDUFA3, NDUFB1, NDUFB2, NDUFB3, NDUFB9, NDUFC1, NDUFS5, NDUFS6, PRDX5, UQCR10, UQCRB, UQCRQ
Column: mmc6.xlsx-Fibroblasts-MMP7_OXPHOS

Genes (30): ATP1B1, B4GALT5, CA12, CANT1, CHPT1, DCXR, DHCR24, ELOVL5, FASN, FBP1, GLUL, GOT2, HACD3, IDH2, MAN1A2, MCCC2, MSMO1, NEU1, PAFAH1B3, PCYT1A, PFKFB3, PHYH, SCD, SHMT2, SLC2A10, SLC38A1, SLC5A3, SMS, SQLE, STARD3
Column: mmc6.xlsx-Fibroblasts-MMP8

Genes (30): AGPAT1, ALG5, ATP2B1, B4GALT3, B4GALT7, CRAT, DLD, G6PD, GLB1, GMPPB, GNPAT, GNS, HAGH, HAS2, HK1, HMOX2, IDH1, IDI1, MGAT2, MSMO1, NANS, NME1, NME7, P4HA2, PGM3, PYCR1, SLC35A2, SQLE, SRM, UAP1
Column: mmc6.xlsx-Fibroblasts-MMP9

Genes (30): AK4, ALDOA, ALDOC, ASS1, CA12, CA9, ENO1, ENO2, FTH1, GAPDH, GBE1, GPI, LDHA, MTHFD2, P4HA1, P4HA2, PFKP, PGAM1, PGK1, PLOD2, PTGES, SHMT2, SLC16A1, SLC16A3, SLC2A1, SLC2A3, SLC38A5, SMS, TPI1, UPP1
Column: mmc6.xlsx-Fibroblasts-MMP10_Glycolysis

Genes (30): ACSL4, ADK, ADSL, AHCY, AK2, ALDH1A3, ATP6V1B2, B4GALT7, BPGM, CYP1B1, DPM2, DTYMK, ELOVL5, GALNS, GBA1, GFUS, GPAT4, GSS, HSD17B12, HSD17B4, MGAT2, MTR, MVD, PAPSS1, PGD, PLOD2, PYCR1, RPIA, SHMT2, UAP1
Column: mmc6.xlsx-Fibroblasts-MMP11

Genes (30): ABCA1, ACADM, ACYP2, ARSA, B4GALT1, B4GALT5, CDS2, COASY, CSAD, DCXR, DLST, DPYSL2, GAA, GALNS, GALNT1, GNPDA1, GNS, H6PD, HIBCH, IREB2, KMT2C, MAN1A1, PIK3CA, PIK3R1, PLPBP, PTDSS1, PTEN, PXDN, SLC6A6, TK2
Column: mmc6.xlsx-Fibroblasts-MMP12

Genes (30): ACYP2, ADA, ALDH1A1, ASAH1, CHST11, CHST2, COX4I2, ECHDC2, GAMT, GLRX, GUCY1A1, GUCY1A2, GYG1, HAAO, HACD4, HMGCL, ITPA, LPL, MGST2, MOXD1, NDUFB5, NDUFV3, PDE1A, PIK3R1, PLCL1, PLOD1, SLC12A2, SLC29A1, ST3GAL4, TDO2
Column: mmc6.xlsx-Fibroblasts-MMP13

Genes (30): ADH1B, AGPAT2, AK1, ALDH9A1, ALG3, BLVRB, CDO1, CHST12, CKB, CYC1, DCXR, GART, GPX3, HAGH, IDH2, IDI1, LTC4S, NDUFA9, NT5C2, P4HA2, PAPSS2, PGM1, PLA2G2A, PMVK, PPA2, PTGES2, PYCR2, QDPR, SLC29A1, SULT1A1
Column: mmc6.xlsx-Fibroblasts-MMP14

Genes (30): ABCA1, ADSS2, AKR1B1, AKR7A2, AMDHD2, ATP6V1B2, ATP6V1C1, B4GALT7, BLVRA, ECHDC2, ENTPD1, GLA, GLB1, GNPDA1, GNS, GYG1, HACD3, HEXA, HEXB, HSD3B7, MPST, NEU1, PGD, SLC17A5, SOAT1, STARD3, SUCLA2, SUCLG2, SULT1A1, TDG
Column: mmc6.xlsx-Fibroblasts-MMP15

Genes (30): ACADM, ADSS2, ATP1B3, BLVRA, CHPF2, CRLS1, CS, FADS1, FDPS, GFUS, GOT1, GUCY1B1, HMOX2, IDH2, ISYNA1, MANBA, MTHFD2, NANS, NDUFS2, NDUFV1, PANK2, PDHA1, PIK3R1, PPCS, SDHB, SHMT2, TUSC3, TXNRD1, UQCRC1, UXS1
Column: mmc6.xlsx-Fibroblasts-MMP16

Paper: PMC11663789 (part 3 of 3)
